Paper: PMC7886351 (part 3 of 3)
Source: Rummagene, which extracts columns of genes from supplementary tables. Genes are given as human symbols even where the study used another organism, and not in the table's order.

Column: elife-65905-fig7-data1.xlsx-IP-MS_CBPvsIgG-Gene_names; elife-65905-supp3.xlsx-Supplementary_file_3a-CBP_IP-MS_protein_lists
Genes (789): A2M, ABCD3, ACIN1, ACSL1, ACTB, ACTN1, ACTN4, ACTR1A, ACTR2, ACTR3, ADAR, AHNAK, AHSA1, AIFM1, AIMP2, AIP, AKAP8, ALYREF, AP2A1, APOBEC3B, APOBEC3C, AQR, ARF4, ARG1, ARGLU1, ARHGAP1, ARHGAP17, ARHGAP4, ARHGAP45, ARHGEF1, ARHGEF2, ARHGEF6, ARHGEF7, ARL6IP4, ARPC1B, ARPC2, ARPC3, ARPC4, ARPC5, ATAD3A, ATAD3B, ATF2, ATP5F1A, ATP5F1B, ATP5F1C, ATP5MF, ATP5PO, ATXN10, ATXN2L, AZGP1, AZU1, BAG2, BANF1, BCAS2, BCCIP, BCLAF1, BLMH, BRI3BP, BRIX1, BUD13, BUD31, C11orf98, C12orf43, C1QBP, C9orf78, CACTIN, CACYBP, CAD, CALM1, CALR, CAND1, CAP1, CAPG, CAPZA1, CAPZB, CASP14, CAT, CBFB, CBLL1, CCDC12, CCDC9, CCNK, CCNL1, CCNL2, CCT2, CCT3, CCT4, CCT5, CCT6A, CCT7, CCT8, CDC40, CDC5L, CDK12, CDK13, CDK6, CFAP20, CFL1, CHAMP1, CHCHD3, CHD1, CHERP, CHLSN, CHMP4B, CHTOP, CKAP5, CLASRP, CLIC1, CLK2, CLK3, CLTC, CMSS1, CNOT1, COIL, COPB1, COPG1, CPSF1, CPSF2, CPSF4, CREB1, CREBBP, CRNKL1, CSE1L, CSTA, CTBP1, CTNNBL1, CTSD, CTSG, CWC15, CWC22, CWC25, CWC27, CYC1, DAP3, DARS1, DDOST, DDX1, DDX17, DDX18, DDX21, DDX23, DDX24, DDX31, DDX39A, DDX39B, DDX41, DDX5, DDX50, DDX55, DDX6, DHRS7B, DHX15, DHX16, DHX30, DHX35, DHX8, DHX9, DIAPH1, DIMT1, DKC1, DLAT, DLST, DNAJA3, DNAJC13, DNAJC9, DNM1L, DNTTIP1, DOCK8, DPM1, DSC1, DSG1, DSP, DYNC1H1, EBNA1BP2, EDC4, EEF1E1, EEF2, EFTUD2, EHD1, EIF3A, EIF3E, EIF3G, EIF3L, EIF4A1, EIF4A3, EIF6, ELAVL1, ELP3, ENO1, EPRS1, ERH, ERLIN2, ESS2, ESYT1, ESYT2, EWSR1, EXOSC10, EXOSC2, EXOSC3, EXOSC7, EXOSC8, EXOSC9, FABP5, FASN, FAU, FBL, FERMT3, FIP1L1, FKBP15, FLNA, FLNB, FLOT1, FMR1, FNBP4, FRG1, FUS, FXR1, FXR2, FYTTD1, G3BP1, GAPDH, GAR1, GFI1, GIT2, GMFG, GNAI2, GNL2, GNL3, GPATCH1, GPATCH8, GPKOW, GRN, GRWD1, GTPBP4, H1-10, H1-2, H1-5, H4C1, HACD3, HADHA, HADHB, HAX1, HCFC1, HCLS1, HDAC1, HIRA, HMGA1, HNRNPA0, HNRNPA2B1, HNRNPA3, HNRNPAB, HNRNPC, HNRNPD, HNRNPDL, HNRNPF, HNRNPH1, HNRNPH2, HNRNPH3, HNRNPK, HNRNPL, HNRNPM, HNRNPR, HNRNPU, HNRNPUL1, HNRNPUL2, HP1BP3, HSD17B11, HSP90AA1, HSP90AB1, HSP90B1, HSPA5, HSPA8, HSPA9, HSPD1, IARS1, IDH2, IK, IKZF1, ILF2, ILF3, IMMT, IMPDH2, IPO4, IQGAP1, IQGAP2, ISY1, ITGAL, ITPRID2, JUP, KAT2A, KDM1A, KEAP1, KHDRBS1, KPLCE, KPNA2, KPNB1, KPRP, KRT1, KRT2, KRTAP16-1, LACTB, LARP1, LCP1, LGALS7, LGALS9, LIG3, LMNA, LMNB1, LONP1, LRCH4, LRRC59, LSM2, LSM3, LSM4, LSM5, LUC7L2, LUC7L3, LYAR, MACROH2A1, MAGOHB, MAP2K1, MAP2K2, MATR3, MBIP, MECP2, MED16, MED23, MED24, MED27, MFAP1, MNDA, MRPL11, MRPL38, MRPS10, MRPS11, MRPS15, MRPS17, MRPS18B, MRPS2, MRPS22, MRPS23, MRPS25, MRPS26, MRPS27, MRPS28, MRPS31, MRPS33, MRPS34, MRPS35, MRPS5, MRPS7, MRPS9, MRTO4, MSH6, MT-CO2, MTA2, MTDH, MTREX, MYADM, MYBBP1A, MYH9, MYL6, MYO1C, MYO1F, MYO1G, NAT10, NCBP1, NCBP2, NCBP3, NCOA5, NHP2, NIFK, NIP7, NKRF, NKTR, NMNAT1, NOP16, NOP2, NOP56, NOP58, NOSIP, NPM1, NUCLEOLIN, NUDC, NUDT21, NUP205, NUP35, NUP62, NUP93, P4HA1, P4HB, PABPC1, PABPN1, PAG1, PAK1IP1, PAK2, PAXBP1, PCBP1, PDCD6IP, PDIA3, PELP1, PFKL, PFN1, PGAM5, PGK1, PHB1, PHB2, PHF5A, PHGDH, PHRF1, PIK3AP1, PIP, PKM, PKP1, PLEC, PLRG1, PML, PNN, POLDIP3, POLR1G, POLRMT, PPHLN1, PPIA, PPIE, PPIG, PPIH, PPIL1, PPIL2, PPIL3, PPP1CA, PPP1CC, PPP2R1A, PPWD1, PRDX1, PRDX2, PRKDC, PRKRA, PRMT1, PRP4K, PRPF19, PRPF3, PRPF31, PRPF38A, PRPF38B, PRPF4, PRPF40A, PRPF6, PRPF8, PRSS57, PSMD5, PTBP1, PTCD3, PTDSS1, PTPN6, PTPN7, PUF60, PUM3, PYCR2, QPCTL, RAB11FIP1, RACK1, RALY, RANGAP1, RARS1, RAVER1, RBBP4, RBBP6, RBM12B, RBM14, RBM15, RBM17, RBM22, RBM25, RBM27, RBM28, RBM34, RBM39, RBM42, RBM4B, RBM7, RBM8A, RBMX, RBMXL1, RCOR1, RFC1, RFC2, RFC3, RFC4, RFC5, RFX1, RIOX1, RIOX2, RNF113A, RNH1, RNPC3, RNPS1, RPA1, RPA2, RPA3, RPF2, RPL10, RPL10A, RPL11, RPL12, RPL13, RPL13A, RPL14, RPL15, RPL17, RPL18, RPL18A, RPL19, RPL21, RPL22, RPL23, RPL23A, RPL24, RPL26, RPL27, RPL27A, RPL28, RPL29, RPL3, RPL30, RPL31, RPL32, RPL34, RPL35, RPL35A, RPL36, RPL36AL, RPL37A, RPL4, RPL5, RPL6, RPL7, RPL7A, RPL7L1, RPL8, RPL9, RPLP1, RPLP2, RPN1, RPN2, RPS10, RPS11, RPS12, RPS13, RPS14, RPS15, RPS15A, RPS16, RPS17, RPS18, RPS19, RPS2, RPS20, RPS21, RPS23, RPS24, RPS25, RPS27, RPS28, RPS29, RPS3, RPS3A, RPS4X, RPS4Y1, RPS5, RPS6, RPS7, RPS8, RPS9, RPSA, RRBP1, RRP1, RRP12, RRP1B, RRP8, RRS1, RSL1D1, RTCB, RTRAF, RUNX2, RUVBL1, RUVBL2, S100A8, S100A9, SAFB, SAFB2, SAMHD1, SAMM50, SAP18, SAP30BP, SART1, SATB2, SBSN, SCAF11, SDAD1, SDCBP, SDE2, SEC61A1, SERBP1, SERPINB12, SERPINB3, SF3A1, SF3A2, SF3A3, SF3B1, SF3B2, SF3B3, SF3B4, SF3B5, SF3B6, SFXN3, SGF29, SKP1, SLAIN2, SLC25A1, SLC25A10, SLC25A11, SLC25A22, SLC25A3, SLC25A5, SLTM, SLU7, SMARCC2, SMNDC1, SMU1, SNIP1, SNRNP200, SNRNP40, SNRNP70, SNRPA, SNRPA1, SNRPB2, SNRPD1, SNRPD2, SNRPD3, SNRPE, SNRPF, SNU13, SNW1, SNX2, SON, SPI1, SQOR, SRBD1, SRP14, SRP68, SRP72, SRP9, SRPK1, SRPK2, SRRM1, SRRM2, SRRT, SRSF1, SRSF10, SRSF2, SRSF3, SRSF4, SRSF5, SRSF6, SRSF7, SRSF8, SRSF9, SSBP1, SSR1, SSR4, SSRP1, STAU1, STAU2, STEEP1, STXBP2, SUGP2, SUN2, SUPT20H, SUPT3H, SUPT7L, SURF4, SYF2, SYNCRIP, TADA2A, TADA3, TAF15, TAF4, TAF6, TBK1, TBKBP1, TBL2, TCOF1, TCP1, TECR, TEX10, TFAM, TFCP2, TFIP11, TFRC, THAP11, THEM6, THOC1, THOC2, THOC3, THOC5, THOC6, THOC7, THRAP3, TIMM44, TIMM50, TLN1, TMCO1, TMEM33, TMOD3, TMPO, TOMM22, TOP1, TOP2A, TOP2B, TPM3, TRA2A, TRA2B, TRAM1, TRIM28, TRMT10C, TRMT1L, TRRAP, TSLIG3A, TUBA1B, TUBA1C, TUBA4A, TUFM, TWNK, TXNL4A, U2AF1, U2AF2, U2SURP, UBA52, UBE2M, UBE2N, UBN2, UMPS, UQCRQ, USO1, USP39, UTP23, VAT1, VCL, VDAC2, VDAC3, VIM, VIRMA, VRK3, WBP11, WDR5, WIZ, WTAP, XAB2, XPO1, XRCC1, XRCC5, XRCC6, XRN2, YARS1, YBX1, YEATS2, YKT6, YLPM1, YME1L1, YTHDC1, YWHAB, YWHAE, YWHAG, YWHAQ, YWHAZ, ZC3H13, ZC3H14, ZC3H18, ZC3H4, ZC3HAV1, ZCCHC3, ZCCHC8, ZEB2, ZFR, ZNF326, ZNF638, ZNF830, ZRANB2, ZZZ3

Column: elife-65905-supp2.xlsx-Supplementary_file_2a-Genome-wide_CRISPR_screen_Top_50_genes
Caption: treatment, consistent with the presence of diverse cellular pathways that regulate oncogenic gene expression (**Supplementary file 2a**)  Genom-wide CRISPR screen and Gene expression analysis.2a. MYBMIM GeCKO CRISPR screen gene summary. Top 50 genes are shown. The complete tables are listed in Figure 1—source data 1 and Zenodo (DOI:10.5281/zenodo.4321824) 2b-e. Differentially expressed genes measured by RNA-seq in CRYBMIM, CREBMIM vs PBS-treated MV411 cells (1 hr and 4 hr). Top 50 differentially expressed genes in response to CRYBMIM are shown. The complete tables are listed in Figure 5—source data 1 and Zenodo (DOI:10.5281/zenodo.4321824). 2 f. Gene set enrichment analysis (GSEA) for differentially expressed genes measured by RNA-seq in CRYBMIM, CREBMIM vs PBS-treated MV411 cells. Summary of GSEA on CRYBMIM-induced differentially expressed genes are shown. The complete tables are listed in Zenodo (DOI:10.5281/zenodo.4321824)
Genes (43): ACOX3, AMBRA1, ARL15, BIRC6, CELA3A, CHD1, CMIP, CREBBP, CYP1A2, DNAJC4, EIF1, GALNT5, IHH, INO80D, JAZF1, KCNJ1, KCNN4, KDM6A, LMTK2, METTL26, MGA, NFIL3, NXPH3, PCGF1, PHLPP1, PPP1CC, PTPN1, PTPN2, RABGAP1L, RELT, SETD5, SLC30A1, SMS, ST3GAL4, TEF, TIMM17A, TP53, TPST2, TRAF4, TRAPPC12, UAP1, UGCG, ZNF229

Column: elife-65905-supp2.xlsx-Supplementary_file_2a-Unnamed_5
Genes (45): ACCSL, ADI1, ARMCX5, C16orf90, C1QTNF12, CCNJ, CDKN1B, CFAP221, CKAP4, CNOT6L, COL5A2, CT45A1, DNAJB11, DNTT, G3BP1, KANSL1L, LY6G6C, LYSMD1, MGA, MIEF2, NFIL3, OR1L6, OR8I2, PGA3, PRSS58, PTPN1, PTPN2, RAB39B, SHROOM3, SLC16A1, SOX9, SPNS3, STPG3, TAF9, TARP, TGOLN2, TIMD4, TMEM94, TP53, UACA, UAP1, USP34, XPC, ZDHHC12, ZNF280C

Column: elife-65905-supp2.xlsx-2b-RNA-seq_CRYBMIM_vs_PBS_1hr_MV411_Top_50_genes
Genes (30): ACTL10, ADM5, CAMKV, FOXO6, GPM6B, HES1, HES4, HPS6, ID2, INKA1, KLF10, MASP2, MYC, PARS2, PDXP, PRDM1, PRDM13, PRMT2IP, RELL1, RIMBP3, RPUSD2, RTN4R, SHH, SLC34A3, SOCS1, TENT5B, ZBTB9, ZNF296, ZNF469, ZNHIT2

Column: elife-65905-supp2.xlsx-2b-Unnamed_4
Genes (35): ATF3, CCL3, CCL4, CD83, CFAP210, CLK1, CSRNP1, CXCL8, DUSP1, EGR1, EGR2, EGR3, FOS, FOSB, H2BC14, HCAR2, HCAR3, JUN, KLF2, KLF4, KLF6, NR4A2, PMAIP1, PNRC1, PPP1R15A, PTGS2, RGS1, RGS2, SERPINE1, SGK1, SOCS3, TRIB1, TSC22D3, WHRN, ZFP36

Column: elife-65905-supp2.xlsx-2c-RNA-seq_CRYBMIM_vs_PBS_4hr_MV411_Top_50_genes
Genes (31): ANKRD55, APLN, CBX2, CHST3, CHST4, CX3CR1, CXCR2, DDN, FBXL22, GPR27, GPR88, HRH4, KCNK13, MESP1, MYORG, P2RY2, PDF, POMGNT2, PRR15L, PRR19, RTN4R, RTN4RL1, SDC1, SERF1B, SIX2, TLCD1, TLR3, TMEM121, TMEM200A, TRIM58, ZNF114

Column: elife-65905-supp2.xlsx-2c-Unnamed_4
Genes (32): CCL3, CCL4, CXCL2, CXCL3, CXCL8, DUSP1, EGR2, FOSB, GEM, GPRC5A, HCAR2, HCAR3, JUN, MMP1, MMP10, MUC5AC, NEU4, NEUROD4, NR4A2, OTUD1, PTGS2, RASGEF1B, RGCC, RGS2, RND3, RRAD, SERPINE1, SGK1, SLC44A4, WHRN, XIRP1, ZCCHC12

Column: elife-65905-supp3.xlsx-Supplemental_file_3b-Chromatin-related
Caption: (Figure 7—figure supplement 1), as well as other known MYB interactors such as CEBPB (**Supplementary file 3a**)  IP-MS and ChIP-seq analysis.3a. Protein lists identified by IP-MS of MYB and CBP complex purification from MV411 cell nuclei. Summary of identified proteins is shown. The complete tables are listed in Figure 7—source data 1 and Zenodo (DOI:10.5281/zenodo.4321824). 3b. MYB complex functional groups. 3 c. Pathway analysis for 9 clusters of transcription factor-remodeled genes in response to CRYBMIM measured by ChIP-seq. Top 20 pathways in each cluster are shown. The complete tables are listed in Zenodo (DOI:10.5281/zenodo.4321824)
Genes (55): ATF7, CBFA2T3, CBFB, CDK6, CEBPA, CEBPB, CEBPD, CEBPG, CHD1, CREB1, CREBBP, CTBP1, CUX1, FOSL2, GFI1, HAT1, HCFC1, HOXA10, IKZF1, JUNB, JUND, KAT2A, KDM1A, KDM2B, LDB1, LMO2, LYL1, MACROH2A1, MBD2, MBD3, MTA1, MTDH, MYB, NKRF, PBX3, PELP1, PML, PRMT1, RBBP4, RCOR1, RUNX1, RUNX2, RUVBL1, RUVBL2, SAP18, SATB1, SATB2, SPI1, TCF12, TCF3, TRRAP, WDR5, ZBTB7A, ZBTB7B, ZEB2

Column: elife-65905-supp3.xlsx-Supplemental_file_3b-RNA-related_including_splicing
Genes (175): ACIN1, ALYREF, AQR, ARL6IP4, BCAS2, BUD13, BUD31, CCAR2, CCNL2, CDC40, CHTOP, CLASRP, CLK2, CLK3, CPSF4, CRNKL1, CTNNBL1, CWC15, CWC22, DDX1, DDX17, DDX18, DDX21, DDX23, DDX24, DDX39B, DDX41, DDX5, DDX55, DDX6, DHX15, DHX16, DHX30, DHX8, DHX9, EFTUD2, EIF4A1, EIF4A3, ELAVL1, EPRS1, ERH, ESS2, EXOSC10, FIP1L1, FMR1, FRG1, FUS, FXR2, GAR1, GPKOW, HNRNPA0, HNRNPC, HNRNPD, HNRNPDL, HNRNPF, HNRNPH2, HNRNPK, HNRNPM, HNRNPR, HNRNPU, HNRNPUL1, HNRNPUL2, IK, ILF2, ILF3, ISY1, LSM2, LSM3, LUC7L3, MAGOHB, MTREX, MYBBP1A, NAT10, NCBP1, NCBP2, NCBP3, NOP16, NOP2, PABPC1, PABPN1, PCBP1, PLRG1, PPIE, PRP4K, PRPF19, PRPF3, PRPF31, PRPF38A, PRPF38B, PRPF4, PRPF40A, PRPF6, PRPF8, PTBP1, PUF60, RALY, RBBP6, RBM12B, RBM14, RBM15, RBM17, RBM22, RBM25, RBM27, RBM28, RBM34, RBM39, RBM4B, RBM8A, RBMX, RNH1, RNPS1, RTCB, SART1, SF3A1, SF3A2, SF3A3, SF3B1, SF3B2, SF3B3, SF3B4, SF3B5, SLU7, SNRNP200, SNRNP40, SNRNP70, SNRPA, SNRPA1, SNRPD1, SNRPD2, SNRPD3, SNRPE, SNRPF, SNW1, SRP68, SRP72, SRPK1, SRPK2, SRRM1, SRRM2, SRRT, SRSF1, SRSF10, SRSF2, SRSF3, SRSF4, SRSF5, SRSF6, SRSF7, SRSF8, SUGP2, SYNCRIP, TFIP11, THOC1, THOC2, THOC3, THOC5, THOC6, THOC7, TRA2B, U2AF1, U2AF2, U2SURP, USP39, VARS1, VIRMA, WBP11, WTAP, XAB2, YARS1, YBX1, YTHDC1, ZC3H13, ZC3H14, ZCCHC8

Column: elife-65905-supp3.xlsx-Supplemental_file_3b-DNA-related_replication_repair_etc
Genes (38): BANF1, BLM, CDC5L, EEF1E1, FEN1, HMGA1, LIG3, NELFA, NELFB, NELFCD, NELFE, NUDC, PARP1, PAXBP1, PNKP, PRKDC, RFC1, RFC2, RFC3, RFC4, RFC5, RPA1, RPA2, RPA3, SAFB, SMU1, SON, SSBP1, SSBP3, TAF10, TAF15, TAF4, THAP11, TOP2B, XRCC1, XRCC5, XRCC6, ZNF830

Column: elife-65905-supp3.xlsx-Supplemental_file_3b-Ribosomal-related
Genes (90): BRIX1, DIMT1, EBNA1BP2, EIF3E, EIF3L, EIF6, FAU, HNRNPH1, LYAR, MRTO4, NHP2, NOP56, NOP58, RPF2, RPL10, RPL10A, RPL11, RPL12, RPL13, RPL13A, RPL14, RPL15, RPL17, RPL18, RPL18A, RPL19, RPL22, RPL23, RPL23A, RPL24, RPL26, RPL27, RPL27A, RPL28, RPL29, RPL3, RPL30, RPL31, RPL32, RPL34, RPL35, RPL35A, RPL36, RPL36AL, RPL37A, RPL4, RPL5, RPL6, RPL7, RPL7A, RPL7L1, RPL8, RPL9, RPLP2, RPS10, RPS11, RPS12, RPS13, RPS14, RPS15, RPS15A, RPS16, RPS17, RPS18, RPS19, RPS2, RPS20, RPS21, RPS23, RPS25, RPS28, RPS3, RPS3A, RPS4X, RPS4Y1, RPS5, RPS6, RPS7, RPS8, RPS9, RPSA, RRBP1, RRP1, RRP12, RRS1, RSL1D1, SDAD1, SNU13, TCOF1, UTP23

Column: elife-65905-supp3.xlsx-Supplemental_file_3b-Mitochondrial
Genes (50): AIFM1, ATP5MF, CHCHD3, COXFA4, CPT1A, CYC1, DAP3, DLST, HADHA, HSPA9, IMMT, LONP1, MRPL38, MRPS10, MRPS11, MRPS15, MRPS18B, MRPS2, MRPS22, MRPS23, MRPS25, MRPS26, MRPS27, MRPS28, MRPS31, MRPS33, MRPS34, MRPS35, MRPS6, MRPS7, MRPS9, NDUFA13, PHB1, PHB2, POLRMT, PTCD3, SAMM50, SFXN3, SLC25A1, SLC25A10, SLC25A22, SLC25A3, SQOR, TFAM, TIMM44, TIMM50, TOMM22, TRMT10C, TUFM, YME1L1

Column: elife-65905-supp3.xlsx-Supplemental_file_3b-Other_Misc_Unknown
Genes (159): ACTB, ACTN1, ACTN4, ACTR2, ACTR3, AIP, AP2A1, ARCN1, ARF4, ARGLU1, ARHGAP1, ARHGAP17, ARHGAP45, ARHGEF1, ARHGEF2, ARPC1B, ARPC2, ARPC3, ARPC4, ATAD3B, ATP5F1B, ATP5F1C, ATXN10, AZU1, BAG2, BCLAF1, C1QBP, C9orf78, CACTIN, CAD, CALR, CAND1, CAPZA1, CAPZB, CCDC12, CCNK, CCT2, CCT3, CCT4, CCT5, CCT6A, CCT7, CCT8, CDK12, CHLSN, CKAP5, CLTC, COPB1, CORO1A, CSE1L, CTSG, DCTN2, DDOST, DKC1, DNAJA3, DNAJC9, DNM1L, DOCK8, DYNC1H1, ERLIN2, ESYT1, ESYT2, EXOSC7, FBL, FERMT3, FLOT1, FLOT2, FNBP4, GIT1, GMFG, GTPBP4, HAX1, HCLS1, HP1BP3, HSP90AA1, HSP90AB1, HSPA8, HSPD1, IMPDH2, IPO4, KEAP1, KPNB1, LACTB, LCP1, LEMD2, LMNB2, LRCH4, LRPPRC, LRRC59, MAGT1, MATR3, MBOAT7, MYADM, MYH9, MYO18A, MYO1C, MYO1F, MYO1G, NCOA5, NUP155, NUP205, NUP35, NUP54, NUP62, NUP85, NUP88, NUP93, PAK2, PDCD6IP, PFKL, PHGDH, PHRF1, PKN1, PNN, PPIH, PPIL1, PPIL2, PPP1CA, PPP1R9B, PPP2R1A, PPWD1, PSMD3, PSMD5, PSME3, PTPN6, QPCTL, RANGAP1, RNF113A, RPN2, SAFB2, SAP30BP, SDE2, SEC13, SEC61A1, SKP1, SRP14, SSR1, STEEP1, STXBP2, SUN2, TBKBP1, TBL2, TCP1, TECR, TUBA1B, UBE2M, UBE2N, UMPS, USO1, VASP, VEZF1, XPO1, YKT6, YLPM1, YWHAB, YWHAE, YWHAG, ZC3H18, ZCCHC3
